Source: Rummagene, which extracts columns of genes from supplementary tables. Genes are given as human symbols even where the study used another organism, and not in the table's order.

Genes (8): ITK, JAK3, ERBB2, BTK, ERBB4, TEC, BMX, EGFR
Column: v1.xml-Table_1-Target_Kinase

Paper: PMC13719648
